Paper: PMC6568189
Gene lists read by software from the paper's tables and supplementary files (Rummagene). Names were converted to human gene symbols, whatever the organism studied; row order is not kept.

Column: Table_1.xlsx-DEGs-Unnamed_4
Caption: To address whether the expression pattern of RNA obtained from LCM and linear amplification (**Supplementary Table 1**)  Click here for additional data file
Genes (242): ABCE1, ACBD3, ACOT13, ACOT7, ACTR3B, ADH5, ADM, ADNP, ADSS2, AIF1L, AIP, AK1, ANGPT2, ANXA11, AOPEP, AP2A2, AP4M1, API5, ARCN1, ARFGAP2, ARK2N, ARL8A, ARPC1B, ARPC5L, ATP6V1B2, ATP6V1E1, ATPAF1, ATRN, B3GALNT1, B4GALT1, BAG3, BID, BIN2, BNIP3, CAMK1, CC2D2A, CCDC43, CCDC91, CCNT1, CHERP, CHST1, CLPP, CLTB, CNN2, CNOT8, CNRIP1, COLGALT1, COMMD3, COX15, CTSL, CUL1, CUL5, DARS2, DAZAP1, DHRS3, DHX34, DR1, DUSP14, EGLN1, EIF2AK4, EIF3H, ELOVL1, EPB41L2, EPB41L4A, EPS15, ERBB2, ERO1A, EVA1C, EXOSC6, FAM131A, FAM162A, FAM204A, FOXD1, GADD45GIP1, GAK, GASK1A, GBP1, GCLC, GDF15, GLIS3, H4C1, HDAC1, HNRNPLL, HPCAL1, HSD17B11, IL1RAP, IMMT, INO80D, KDM2B, KIAA1191, KIF13A, KLF10, LAPTM5, LHFPL2, LIX1, LRFN3, LRRC57, LYPLA1, LZTS2, MAFG, MAGI3, MAGOHB, MAP3K6, MAPK7, MARCHF9, MBNL2, MCAM, MCFD2, MCUB, MECP2, MED28, MED9, MGP, MIMS2, MMS19, MNT, MRPL14, MRPL55, MRPL57, MRPS16, MTMR1, MUL1, MYL12A, MYO1C, NAA30, NACA2, NELFE, NFATC3, NFYB, NFYC, NIFK, NOC3L, NPTN, NRXN3, ORC3, P3H4, P4HA2, PARVA, PCED1A, PCYOX1, PDIA3, PELI1, PIM1, PLAUR, PLIN2, PLPBP, PLPP5, PLXNA2, PNRC2, PODXL2, POLR2C, PPHLN1, PPT2, PRSS23, PSMD10, PSMD3, PTGS2, PWP1, PXDC1, PYCR2, RAB8B, RABL2A, RALGDS, RANBP9, RAP1B, RASAL2, RB1CC1, RCAN1, RDH10, RECQL5, RGS2, RNF103, RNF5, RPAP1, RPL9, RSU1, RTL8A, RUSF1, SCG2, SDCBP, SEC24B, SF3B5, SH3YL1, SLC25A37, SLC35A3, SMIM3, SOCS7, SPATA20, SRP68, STAT3, STC1, STMN4, SYAP1, TACO1, TAF9B, TBC1D5, TBP, TCEAL1, TIMM10B, TMED3, TMEM14B, TMEM14C, TMEM243, TMEM60, TMX4, TNRC6B, TOMM40, TRIM2, TRIM25, TRIP4, TSEN15, UBE2B, UFD1, UQCC6, VKORC1, VWA5A, WDR41, WDR45B, WDR83OS, WWOX, WWTR1, XBP1, XPNPEP1, YIF1A, YIPF4, YPEL3, ZBTB10, ZBTB4, ZC3H6, ZCCHC3, ZDHHC8, ZFHX3, ZHX1, ZNF274, ZNF395, ZNF558, ZNF561, ZNF654, ZNF671, ZNF768, ZNF771, ZNF776

Column: Table_1.xlsx-DEGs-Unnamed_8
Caption: To address whether the expression pattern of RNA obtained from LCM and linear amplification (**Supplementary Table 1**)  Click here for additional data file
Genes (345): A2M, ABCB8, ABCD3, ABCE1, ACADVL, AGFG2, AIF1L, AIG1, AK2, AKAP7, AMPD2, ANKFY1, ANKZF1, APMAP, AQP1, AQP4, ARFGAP2, ARHGEF6, ASNS, ASNSD1, ATF6, ATG12, ATN1, ATP1A2, ATP5MF, ATP6V1B2, ATP6V1E1, ATRN, ATXN7, BACH2, BANF1, BASP1, BCL7B, BEX2, BEX5, BLMH, BLOC1S2, BMP2K, BRCA1, BTG3, C18orf54, C1orf216, CAB39, CAP2, CAPN1, CCDC167, CCL2, CCNT1, CCSER2, CCT6A, CD37, CDC42EP1, CDK2AP1, CENPE, CEP290, CEP43, CILK1, CKMT2, CLMN, CLUH, CNTN2, COL9A3, COP1, CREBZF, CSPG5, CSPP1, CYRIA, DCTN1, DCTN4, DDHD1, DDX19A, DENND5B, DHX30, DIPK1A, DLG4, DNLZ, DPY19L1, DUSP6, DYNC2I1, EBLN2, ECH1, EDC3, EDEM3, EFCAB14, EFS, ELN, ELOVL1, EMC2, ENC1, ENOPH1, EPB41L2, EPS15, ERCC4, ETV1, FAT3, FKBP14, FKBP8, FOXM1, FOXP1, FTO, G2E3, GAK, GALC, GATAD2A, GBF1, GMNN, GNPTAB, GOLGA8A, GPR108, GPR37L1, GPX7, GRK2, H4C1, H6PD, HAGH, HDAC2, HK2, HLF, HNRNPAB, HNRNPUL1, HPCAL1, HPS3, HS3ST1, HSD17B1, HSPA14, ID2, IDH3G, IFI30, IFT88, IGFBP2, ILRUN, IMMP1L, IMMT, INMT, INPP4A, IRF2BP2, ITM2B, ITPRIPL2, JADE1, KCNH3, KLF10, KLF7, KMT2A, L1CAM, LHPP, LIMK2, LMBRD1, LONP2, LRRC8B, LYRM7, MACROH2A1, MAEA, MAGI2, MAP1A, MAP2K3, MAP4K5, MAP6, MAPKBP1, MAST1, MBNL2, MDM2, MIA2, MIDEAS, MIER3, MMP2, MMP28, MMP9, MPRIP, MRPL38, MRPS6, MSH2, MT1G, MTCH1, NAA20, NAPB, NCAM2, NCDN, NDFIP2, NDUFB4, NDUFS8, NECAB1, NEFL, NIBAN1, NMNAT1, NOL9, NRN1, NSUN2, NUDT1, NUDT15, NUMA1, NUP153, OAZ1, OPTN, OSBPL1A, OSBPL2, OTUD5, PCBP2, PCDH1, PCNP, PDAP1, PDGFRB, PDHB, PDZD2, PEMT, PFKFB3, PHAX, PIANP, PIN4, PITHD1, PITPNA, PLAT, PLCD1, PLCD3, PLEKHA6, PLXDC2, PNPLA8, PODXL2, POLG, PPIA, PPID, PPIL3, PPM1G, PPP1R3D, PPP2R5C, PRELID3B, PRKAR1B, PRMT2IP, PRSS23, PRUNE1, PSENEN, PSMA3, PTPN2, PWP1, RAB12, RAB5IF, RABGEF1, RANBP3L, RAPGEF1, RB1CC1, RBMX2, RCAN1, RCHY1, REPS2, RIT1, RNF139, RNF19B, RNF220, RNMT, RORA, RPL12, RPL27A, RPL9, RPS28, RPS6, RUSF1, SAR1B, SCN3A, SDE2, SDF2, SELENON, SEMA4C, SERTAD1, SETD3, SF3A2, SH3GL2, SHPK, SIAH1, SLC11A1, SLC12A4, SLC17A7, SLC25A25, SLC29A4, SLC35D1, SLC8A1, SMAD5, SMC2, SMG7, SNCB, SNRPE, SNUPN, SOCS7, SORL1, SPARCL1, SPI1, SPNS1, SPPL3, SPRY2, SRSF9, STARD3NL, STEAP2, STOML2, STON2, STRBP, STXBP1, SYT1, TATDN2, TBC1D32, TBCEL, TBL1X, TEP1, TIMP2, TM7SF2, TMED10, TMEM14B, TMEM214, TMX3, TNRC18, TRADD, TRIM25, TRIM35, TRMT5, TSC22D3, TSR3, TTYH2, TUBGCP3, TXNDC12, TXNRD1, UBE2D4, UBE2V1, UBR1, UBR4, UCHL5, UPF3B, UQCRB, USP2, USP35, USP9X, UTP14C, VDAC3, VOPP1, VPS39, VSNL1, WAPL, WDR3, WDR82, WDR83OS, ZBTB11, ZBTB20, ZC3H15, ZHX1, ZMYND11, ZNF281, ZNF529, ZNF621, ZNF667

Column: Table_1.xlsx-DEGs-Unnamed_12
Caption: To address whether the expression pattern of RNA obtained from LCM and linear amplification (**Supplementary Table 1**)  Click here for additional data file
Genes (1126): AAGAB, AARS1, AARS2, AASDHPPT, ABCA8, ABCC5, ABL2, ABRACL, ACAD11, ACD, ACLY, ACSL1, ACSL5, ACTN1, ADAM12, ADAMTS1, ADAMTS6, ADAMTS9, ADCY6, ADGRL4, ADGRV1, ADH5, ADISSP, ADK, ADPGK, AEBP2, AFF1, AFF4, AFG3L2, AGAP2, AGO2, AGPAT3, AGPAT4, AHCYL1, AK3, AKR1A1, AKR7A2, AKT3, ALDH4A1, ALKBH7, AMACR, AMER2, ANGPT2, ANKRA2, ANKRD50, ANKZF1, AP3D1, AP5M1, APBA1, APLP1, APOBEC3C, APOBEC3F, APOD, APOO, ARFIP2, ARG2, ARHGAP32, ARHGAP42, ARHGEF15, ARHGEF18, ARIH1, ARIH2, ARMCX1, ARMCX3, ARMCX4, ARRDC3, ARSJ, ASB3, ASB6, ASMTL, ASPM, ASTN2, ATAD3C, ATF5, ATF6, ATG4A, ATG4B, ATG9A, ATP1A2, ATXN7L3B, AZI2, AZIN1, B4GALT4, BABAM2, BAHCC1, BASP1, BATF3, BBS2, BCAP29, BCAR3, BCL10, BCL2L1, BCL6B, BCL7C, BICD2, BIRC6, BLMH, BLOC1S4, BLOC1S6, BLVRA, BMERB1, BMP4, BMP8A, BNIP2, BUB1, BUB3, C14orf119, C14orf132, C19orf47, C1QTNF1, C2orf68, C3orf70, CACNB3, CAMKMT, CAPG, CAPRIN1, CAPS, CASP3, CBFB, CCAR1, CCDC117, CCDC125, CCDC127, CCDC149, CCDC34, CCNA2, CCNB1, CCNE1, CCNF, CCNK, CCNL1, CCNT1, CCNT2, CD276, CD2AP, CD55, CD84, CDC34, CDC42BPB, CDCA5, CDH2, CDK1, CDK5RAP3, CDKN3, CEBPB, CELF2, CEMIP2, CENPC, CENPE, CENPF, CENPH, CENPU, CEP112, CEP55, CERK, CFAP20, CHCHD1, CHCHD7, CHD1L, CHD6, CHMP5, CHMP6, CHORDC1, CHST11, CHST7, CHURC1, CLCN3, CLDN15, CLIP1, CLPP, CMAS, CMSS1, CNIH2, CNIH4, CNOT1, COA1, COG5, COL5A1, COLEC12, COMMD10, COMMD5, COMMD6, COMMD8, COPG1, COPS5, COPZ1, COQ2, COQ4, COQ6, COX19, CPSF1, CPTP, CREB3, CREBBP, CREG1, CRKL, CRLF3, CSAG1, CSE1L, CSKMT, CTDSP2, CTIF, CX3CL1, CYB5A, CYP2R1, DAP3, DCP1A, DCPS, DCTN3, DCTN4, DDOST, DDX18, DDX46, DEAF1, DENND1B, DEPTOR, DEXI, DFFA, DGKD, DHDDS, DHRSX, DHX34, DIAPH3, DISC1, DLG1, DLG4, DLGAP4, DMAC2, DMAP1, DMTF1, DNAJC10, DOCK7, DOK3, DOK6, DOP1B, DPH3, DPM1, DPY19L1, DRG1, DTD2, DTNBP1, DTWD2, DTX3L, DTYMK, DUS1L, DUS2, DUSP5, DVL3, DXO, DYNC2I2, DYNLT3, E2F4, E4F1, ECE2, ECHDC1, ECM2, EED, EEF1AKMT2, EFNA1, EGR3, EHBP1, EIF2B1, EIF2B3, EIF4EBP3, EIF6, ELK1, ELOF1, EMD, ENAH, ENDOD1, ENPP2, ENTPD4, ENTPD6, EOGT, EPS15L1, ERAL1, ERCC1, ESM1, ETHE1, ETV6, EXOC4, EXOC5, EXOC7, EXOSC1, EXOSC4, F2R, F8A1, FADD, FAM20C, FAM241A, FAM50A, FAM76A, FAP, FARSA, FARSB, FBL, FBRSL1, FBXL12, FBXO2, FBXO42, FCF1, FCGBP, FDX2, FDXR, FEM1A, FEN1, FERRY3, FGR, FHL1, FIZ1, FJX1, FKBP5, FLT4, FLYWCH2, FMNL1, FOS, FOXJ3, FOXP1, FOXS1, FRMD4B, FRMD6, FRYL, FSAF1, FTO, FTSJ3, FUCA1, G3BP1, GAB3, GADD45GIP1, GALNT1, GALNT18, GAREM1, GATC, GDAP2, GDE1, GEMIN5, GET3, GFOD1, GGH, GIMAP1, GLI4, GLIPR1, GLIS2, GLT8D1, GMPR2, GNAO1, GNAQ, GNB1, GNG10, GNG2, GOLPH3, GOLT1B, GORASP2, GPAT4, GPKOW, GPR146, GPR4, GPR85, GPRIN1, GPS1, GPX7, GRB10, GRIN2A, GRK6, GRM8, GRPEL2, GRWD1, GSDMD, GTF2A1, GTPBP4, GTPBP8, GTSE1, GUSB, HACL2, HAPLN1, HAUS2, HBB, HBEGF, HCFC1, HDAC1, HDAC3, HDDC2, HDDC3, HGS, HHEX, HIC1, HIF1A, HIKESHI, HIPK1, HIVEP3, HMG20B, HMGB2, HMGCR, HMMR, HNRNPLL, HOOK2, HPS3, HSBP1, HSD11B2, HSD17B11, HSD17B4, HSD17B6, HSPA8, HSPBP1, IBSP, IBTK, ICE2, IFT122, IGFBP6, IL10RB, IL18, IL6ST, ILF2, IMMT, INO80, INTS14, INTS9, IPO11, IPO9, IRAK1BP1, IRF1, IRGQ, ITGA2, ITGAE, ITGB1BP1, JAK3, JMY, JPT1, KANK2, KAT6A, KCNAB1, KCNAB3, KCNRG, KDELR2, KDELR3, KDM5B, KHDC1, KIAA0319L, KIAA0930, KIF11, KIF23, KIF2C, KIFBP, KIFC1, KLHL23, KLHL29, KLHL42, KMT2E, KYAT3, LAMC1, LANCL1, LAPTM4B, LATS2, LAYN, LCLAT1, LETM1, LETMD1, LHFPL2, LILRB3, LIMD2, LIMS1, LMAN1, LMAN2L, LMBR1L, LMF2, LMNB2, LOXL1, LOXL2, LPAR5, LPCAT2, LPXN, LRP10, LRRC59, LRRTM2, LSM14B, LSM6, LXN, LY6E, LYRM2, LYRM4, MAFK, MAN2B1, MANBA, MANEA, MAP1LC3A, MAP2K4, MAP3K3, MAP3K8, MAPK3, MAPK8, MAPKAPK5, MAPT, MARK4, MAT2B, MAZ, MBP, MCCC2, MCM2, MCM4, MCM6, MED1, MED10, MED21, MED23, MED24, MEGF8, MELK, METTL1, METTL25B, MGAT4B, MIDN, MIF4GD, MLLT1, MMADHC, MMD, MMP11, MMP15, MMRN1, MOB2, MOB3B, MOBP, MON2, MORF4L1, MOSPD1, MPDU1, MPZL1, MRM2, MRM3, MROH8, MRPL12, MRPL13, MRPL14, MRPL21, MRPL30, MRPL37, MRPL4, MRPL46, MRPL51, MRPL54, MRPL58, MRPS11, MRPS12, MRPS21, MRPS35, MRTFB, MSANTD3, MSH2, MTA2, MTCH2, MTFMT, MTG1, MTMR2, MTR, MTRF1, MTRFR, MTURN, MUTYH, MVB12A, MVB12B, MVP, MXRA5, MYBL2, MYG1, MYO1C, NAA30, NAA60, NABP2, NADSYN1, NALCN, NAMPT, NARF, NAT14, NBN, NCAPG, NCBP1, NCKAP1, NCOA6, NDC1, NDC80, NDEL1, NDRG3, NDUFAF1, NDUFAF7, NDUFS4, NDUFS7, NDUFV2, NDUFV3, NECAP2, NEK7, NELFB, NELFCD, NES, NET1, NFAT5, NFE2L2, NFIL3, NFRKB, NFYA, NGDN, NHSL3, NIT1, NMI, NOL11, NOL9, NOMO1, NOP10, NOX4, NPAT, NPEPL1, NQO1, NR2C2AP, NR4A1, NRARP, NRBP2, NRIP3, NRM, NSFL1C, NTPCR, NTRK3, NUDT1, NUDT15, NUDT16, NUDT3, NUP107, NUSAP1, OBI1, OCIAD2, ODC1, OIP5, OPA3, ORMDL2, OSBPL7, OSGEP, OVCA2, OXNAD1, OXSM, P3H4, P4HA1, P4HB, PABPC5, PADI2, PANK2, PANK3, PAPSS1, PAQR8, PARD6G, PARL, PARP4, PBK, PCDH9, PCDHB10, PCDHB14, PCDHB2, PCIF1, PCLAF, PCNA, PDCD2L, PDCD5, PDHA1, PDIK1L, PDPR, PDZD11, PEDS1, PEX14, PEX39, PFAS, PFKFB3, PFKP, PGP, PGPEP1, PHETA2, PHF19, PHF6, PHLDA1, PIGO, PIN4, PINX1, PLA2G4B, PLAU, PLCB3, PLCL2, PLD5, PLEKHA5, PLEKHG5, PLIN3, PLOD2, PLP1, PMAIP1, PMM1, PMM2, PNKD, PNRC2, POGLUT2, POLDIP3, POLM, POLR1D, POLR2E, POLR3D, POMGNT2, POSTN, PPIC, PPIL4, PPM1K, PPOX, PPP1R16A, PPP1R16B, PPP1R8, PPP2R1B, PPP3CC, PPP5C, PPT2, PRADC1, PRAG1, PRDM1, PRDM2, PRF1, PRKD1, PRKD2, PRKD3, PRMT1, PRORP, PRPF38A, PRPF4, PRR11, PRR13, PRR5, PSEN2, PSENEN, PSKH1, PSMB2, PSMB8, PSMD8, PSMF1, PSMG4, PSPC1, PTGDS, PTP4A1, PTPN9, PTPRD, PTTG1, PUDP, PURB, QTMAN, RAB10, RAB22A, RAB23, RAB2B, RAB35, RAB3D, RAB9A, RABGGTA, RAD17, RAD21, RAD51, RAD51D, RALA, RALY, RAMP3, RASD1, RBM23, RBM33, RBM38, RBM39, RBM42, RBM43, RCN1, RELT, REST, REV3L, REX1BD, RFC4, RFK, RFTN2, RFWD3, RGS16, RHBDD1, RHOF, RHOJ, RHPN2, RICTOR, RIN1, RINT1, RIOK1, RNF13, RNF145, RNF167, RNF180, RNF214, RNF38, RNPS1, RPAP3, RPN1, RPP21, RPS6KA3, RRAGA, RRN3, RTL5, RTN2, RTN4RL2, RUNX1, S100A3, S1PR3, SALL1, SAMTOR, SAYSD1, SCAND1, SCARA3, SCARF1, SCIN, SCMH1, SCO1, SDC2, SDF2L1, SEC24B, SEC62, SEC63, SEH1L, SEL1L3, SELPLG, SEMA4D, SENP1, SEPHS1, SERINC2, SERPINB9, SERPINI1, SETBP1, SETD1B, SF3B3, SGCB, SGO2, SH2B2, SH2D3C, SH3GL1, SHANK3, SHKBP1, SIK1, SINHCAF, SIX5, SKI, SLAIN2, SLBP, SLC1A4, SLC24A2, SLC25A17, SLC25A20, SLC25A25, SLC25A46, SLC25A51, SLC29A1, SLC2A3, SLC30A5, SLC35B1, SLC38A10, SLC38A11, SLC39A6, SLC4A2, SLC5A6, SLC6A1, SLC71A1, SLC9A7, SLC9A8, SLC9A9, SLFN5, SLIRP, SLU7, SMG7, SMG9, SMIM19, SMIM3, SMPDL3A, SMTN, SMYD4, SNAPIN, SNF8, SNRNP40, SNRPG, SNTB2, SNUPN, SNX1, SNX18, SNX2, SNX7, SNX9, SOAT1, SOCS3, SOCS7, SOD3, SORBS3, SOX13, SOX4, SPART, SPATA13, SPATS2L, SPCS1, SPINDOC, SPON2, SPOUT1, SPR, SPRY1, SRD5A1, SRPX2, SRRT, SRSF2, SRXN1, SSBP4, SSR4, SSU72, ST3GAL2, ST3GAL4, ST7, STARD13, STARD4, STARD7, STAU1, STEAP4, STIMATE, STK10, STK25, STK4, STON2, STRADA, STX10, STX16, STX18, STX6, STXBP1, STXBP4, SUFU, SWAP70, SWI5, SYDE1, TACO1, TAF9, TARDBP, TARS2, TASOR2, TBC1D10B, TBC1D16, TBC1D22A, TBC1D7, TBC1D9, TBCE, TBXA2R, TCEAL9, TCERG1, TCF3, TCF7, TCF7L1, TCIM, TDP1, TEAD1, TEAD3, TENT2, TESK1, TEX30, TF, TFAP4, TFDP1, TFPT, TGFBI, TGIF2, THAP9, THEM6, TIMM10B, TIMM17B, TIMM8B, TIPE2, TIPRL, TK1, TKT, TM2D2, TM7SF2, TM9SF2, TMEM132A, TMEM141, TMEM164, TMEM175, TMEM192, TMEM200B, TMEM234, TMEM74B, TMEM97, TMEM98, TMSB15A, TMUB2, TNFAIP8, TNFRSF21, TNKS2, TOMM22, TOMM5, TOMM70, TOP2A, TP53I11, TRABD, TRAF3IP2, TRAF4, TRAF7, TRAPPC2L, TREM2, TREX1, TRIB3, TRIM27, TRIM59, TRIP4, TRMT1, TRMT1L, TRMT2B, TSC2, TSC22D2, TSHZ3, TSN, TSPAN13, TSPAN17, TTC39C, TTC7B, TTC8, TTC9B, TUBB3, TUBG1, TUBG2, TUBGCP5, TUT1, TUT4, TWF2, TXLNA, TYK2, UBA2, UBALD2, UBE2F, UBE2V1, UBE2V2, UBN1, UBTD1, UBXN1, UCHL3, UGDH, ULK1, UNG, UPK3BL1, UQCC1, USE1, USP1, USP10, USP38, USP39, USP5, UTP14A, UVSSA, VARS1, VCF1, VCL, VMP1, VPS13C, VPS16, VPS35, VPS35L, VPS39, VSIR, VXN, WDR1, WDR11, WDR33, WDR37, WDR43, WDR47, WDR83OS, WIPF1, WIPI1, XBP1, XKR6, XPNPEP3, XPR1, XRCC4, XYLT2, YBX3, YEATS2, YIPF1, YIPF4, YLPM1, YTHDF2, ZBED1, ZBTB11, ZBTB16, ZBTB39, ZBTB48, ZBTB7A, ZC3H12C, ZC3H14, ZC3H18, ZDHHC1, ZDHHC2, ZDHHC6, ZFP36, ZFP37, ZFTA, ZGPAT, ZIC2, ZMIZ1, ZNF117, ZNF251, ZNF28, ZNF280C, ZNF282, ZNF292, ZNF354A, ZNF394, ZNF395, ZNF443, ZNF516, ZNF563, ZNF568, ZNF593, ZNF598, ZNF689, ZNF69, ZNF708, ZNF711, ZNF771, ZNF85, ZNF875, ZNHIT2, ZNRF2, ZSCAN16, ZWILCH, ZYX, ZZZ3

Column: fonc-09-00482.nxml--DEG
Caption: The association between DEGs from functional enrichment analysis and survival outcome is shown in **Table 5**  Association between DEGs from functional enrichment analysis and survival outcomeTIMP1COL6A1COL4A2MMP16AQP11MAP3K6PLAURGDF15CUL1MGPAQP1MMP9BRCA1AQP4SPARCL1ITGA2ITGB1BP1HIF1AMMP11FLT4
Genes (20): AQP1, AQP11, AQP4, BRCA1, COL4A2, COL6A1, CUL1, FLT4, GDF15, HIF1A, ITGA2, ITGB1BP1, MAP3K6, MGP, MMP11, MMP16, MMP9, PLAUR, SPARCL1, TIMP1
